Gene lists read by software from the paper's tables and supplementary files (Rummagene). Names were converted to human gene symbols, whatever the organism studied; row order is not kept.

Genes (66): PREB, HMOX1, EDF1, NMD3, HDHD2, BCLAF1, PEDS1-UBE2V1, CNOT9, PDLIM3, ATP6V1E1, GALM, NAMPT, ZMYND8, HNRNPL, RFC1, PMVK, NUCKS1, MRPL39, FUS, MYO10, SRSF5, FAF2, NCAPD2, COPS4, BOLA2, TOR1AIP1, YTHDC1, MRPS18B, BCL2L13, TUBGCP2, CHID1, CSTF2, POLR2A, PREP, ATP6V1D, MRPS7, RAB38, RABGGTA, HAT1, MIX23, HERC4, UBE4A, ABI1, TXNRD1, CYCS, PCBP2, RPP25, THRAP3, CCDC124, RPS5, OCRL, ALG5, SZRD1, EIF4G2, UBE2D3, RRS1, GDF15, CD81, MYLK, IKBIP, SNX12, GEMIN4, DNAJB4, ATAD2, PRPF6, CPSF6
Column: 41420_2023_1773_MOESM1_ESM.xlsx-4h-T_GENE

Genes (162): MSN, EIF1B, IREB2, UTP3, CCT8, RFC3, IL1RAP, NAA10, PSMD3, KRT10, PSMA7, ANLN, SEC23A, PPM1G, HMOX1, ATIC, SEC23B, GLUD1, CNN2, NAT10, FDXR, ECPAS, KIF4A, PRDX3, DLGAP5, ECT2, DNAJC9, CAPZB, SKIC3, RPS27L, CSNK2B, RRBP1, ERO1A, DDX19A, SCRIB, AIFM1, HAT1, XPOT, HTATSF1, NARS1, RABGGTA, FXR1, TBCA, IDE, STK24, IGFBP7, TMX1, STAU1, MAT2B, CNN3, LAMTOR3, NAPA, M6PR, TXN, SNX18, UBE3A, TCEA1, DCP1A, SLFN5, WDFY1, PRKAA1, ZC3HC1, ZC3HAV1, MCM6, CUL4B, LRPAP1, UBE2D3, SLC33A1, HDHD5, MIF, GDF15, TOP2A, THUMPD1, PTMA, KLC2, ABCB7, SND1, MPI, NME1, SEPTIN2, PSMD1, BZW2, CHD1, UMPS, GART, LMNB2, TIMM23, KIF2C, PGLS, CTTN, TWF2, ARHGAP1, SH3KBP1, UBQLN2, KIFC1, LONP1, RPL4, HDLBP, LANCL2, EIF3L, DYNC1I2, IPO4, TMED7, UTP20, SAAL1, TM9SF4, OGT, YWHAE, OTUD7B, STAT6, U2AF2, H3-7, HSPA13, PREB, PDHB, DLST, CSDE1, FLOT1, INTS4, ATP5F1D, TUBB4B, ANXA6, RBM28, POFUT1, ACAT1, PFKL, STAT1, MYL6, CYP27A1, RO60, EIF3H, QRICH1, EMD, DENR, HINT1, SLC3A2, SFSWAP, CPNE3, OSBP, IGF2BP3, UGT8, RPL12, ZC3H11A, TRPV2, WDR36, GPR143, GCLM, OSGIN1, ITGA2, FHIP2A, GCN1, POR, SLC45A2, PDS5B, FAM120A, TNPO3, MAPK1, HNRNPL, RPS18, SPPL2A, SPC24, SCAMP3
Column: 41420_2023_1773_MOESM1_ESM.xlsx-8h-T_GENE

Genes (95): MPRIP, SQLE, ERC1, SYAP1, MRPL46, SNW1, SRSF9, DCT, NUP205, MAIP1, HEXB, GNAI2, TKT, DMAC1, LSM2, SLIRP, OGDH, ACADVL, IGBP1, PSMD11, TMOD3, CYP27A1, GRSF1, CERT1, GARS1, PSMD6, HMOX1, UTRN, DYNC1H1, TOMM34, MKI67, SLC4A1AP, KIF2C, HSD17B4, MRPS25, METAP2, PARK7, DNAJC3, MME, ATP5F1C, HSP90AA1, NAE1, EEF1A1, BTF3, CIRBP, ACSL3, TIGAR, TALDO1, GCLM, AIFM2, PSMF1, ASNS, RPS6KA1, ZC3H15, LRPPRC, DPYSL2, RAB4A, GMPPB, PSMB2, TMPO, RBBP7, LAMTOR5, HACL2, IARS2, NQO1, SDCBP, SQSTM1, UGDH, PGAM5, GNAS, RASAL2, KIF4A, SOD2, CTH, CAT, CYP1A1, RAB3GAP2, SRPRA, PLAA, XPOT, PCM1, PSME1, SYNE2, ACLY, SRRM2, STIM1, ERH, CLPTM1, IKBKG, VWA8, DNAJB4, ATP1B3, CYB5R3, RDH11, SAMHD1
Column: 41420_2023_1773_MOESM1_ESM.xlsx-24h-T_GENE

Paper: PMC10858877
